Gene lists read by software from the paper's tables and supplementary files (Rummagene). Names were converted to human gene symbols, whatever the organism studied; row order is not kept.

Genes (9): AFG1L GNL3 GTPBP8 HDHD3 NIT1 OLA1 OSGEP VPS29 YRDC
Column: v1.xml-Table_1-Protein_family

Genes (8): AMMECR1 IMPACT MALSU1 NIF3L1 RTCB SDHAF2 SELENOO TMEM64
Column: v1.xml-Table_2-Protein_family

Paper: PMC3065831
